Gene lists read by software from the paper's tables and supplementary files (Rummagene). Names were converted to human gene symbols, whatever the organism studied; row order is not kept.

Genes (13): AHNAK, CAST, DLX5, MREG, POLR1F, PTPN23, RAB15, SAMD5, SERINC5, SLC44A3, SORD, SYNPO, VGLL4
Column: pone.0113606.s010.docx-0-Symbol
Caption: (described above). We identified 13 genes that were downregulated upon knockdown of EGR4 expression (**Table S5**)  Putative downstream EGR4 target genes identified by microarray analysis. (DOCX)  Click here for additional data file

Paper: PMC4239076
